Paper: PMC11657291
Gene lists read by software from the paper's tables and supplementary files (Rummagene). Names were converted to human gene symbols, whatever the organism studied; row order is not kept.

Column: 13040_2024_Article_411.nxml-Table_4-Gene
Genes (26): ANXA7, EEF2, ACACA, SQSTM1, NFKB1, CDK1, SYK, YBX1, MTOR, ETS1, PECAM1, TSC2, PIK3R2, FASN, BRAF, CHEK2, AKT3, GSK3B, MYC, RB1, FOXM1, BRCA2, EIF4EBP1, RAB11A, BAK1, FN1
